Paper: PMC9280614
Gene lists read by software from the paper's tables and supplementary files (Rummagene). Names were converted to human gene symbols, whatever the organism studied; row order is not kept.

Column: OMCL2022-1817339.nxml--id
Caption: were identified based on p < 0.05 and log2|FC| > 1 screening standard (Supplementary **Table 2**)  Regression coefficients of the nine TP53 mutational status-associated prognostic genesERBB2GLOD5KCNK6MALMUCL1OR2W3RBP2STACZNF829
Genes (9): ERBB2 GLOD5 KCNK6 MAL MUCL1 OR2W3 RBP2 STAC ZNF829

Column: 1817339.f1.docx-0-Gene
Caption: Supplementary Table 1: the sequences of primers used for RT-qPCR  Click here for additional data file
Genes (10): ERBB2 GAPDH GLOD5 KCNK6 MAL MUCL1 OR2W3 RBP2 STAC ZNF829

Column: 1817339.f3.docx-0-id
Caption: Supplementary Table 3: univariate Cox regression preliminarily screened 50 DEGs with the prognosis value  Click here for additional data file
Genes (50): ADAMTS16 ATP6V1B1 C19orf33 CLCN4 DCAF12L1 DOK5 EPHB2 ERBB2 FAM131C FAM24B GDPD2 GFAP GLIS2 GLOD5 GRB7 HIF3A HPDL KCNJ12 KCNK6 KCNK9 KLHL30 L1CAM LGALS7 LRRN1 MAL MSX1 MUCL1 MX2 MYT1 NMU OR2W3 PAGE5 PGR PTPRT RAB39B RBP2 RSPO4 SLC38A1 SLC6A11 SLC8A1 SLITRK2 STAC TMEM63C TMTC1 TPX2 TTK UPK3B WNT10A ZDHHC1 ZNF829
